Source: Rummagene, which extracts columns of genes from supplementary tables. Genes are given as human symbols even where the study used another organism, and not in the table's order.

Genes (2096): ARFIP1 ZNF600 UPF3A MASP2 NEK11 SFXN2 CTSK MCM8 RRP15 C12orf42 DAP SIGLEC16 WDR17 FAAH PAPSS1 HEATR3 KIF15 TAF6 SCD5 CDK13 SNAPC4 CTU2 CTDNEP1 DNAJC21 POLE4 IFT56 CCZ1 FARS2 MTHFSD FANCM TEX9 NBEAL2 PPFIBP2 HIBCH SETDB2 ZNF124 HOMER1 DHX40 GSTM3 PXMP2 TSFM METTL21A S1PR4 NT5C3B GNB5 SMPD3 CIP2A CARMIL1 SMIM47 ACADM SLC1A1 CXCL10 RNFT1 VAPB LEPR ARHGEF2 GTF2F1 NLRC4 TSTD1 PSMB9 ADCK5 SUPT20H WNK1 TRIM35 IDNK NR3C1 PTPN13 AHI1 RPS28 SMARCE1 CCDC32 TMTC4 MAPDA CASS4 TRMT61B APBA3 TMPRSS9 DRC2 NEDD9 PM20D2 PNPLA7 CZIB METTL4 TBCE RFT1 ABHD4 RPS24 SNX8 TUBA1C PHF21A PNRC2 AGAP6 MRPS10 RWDD3 SMIM8 RIC1 DYNC2I1 LPAR2 GALNT11 RHOD HSP90AB1 CCDC66 SCAND1 ACSF3 GNPDA2 NIPSNAP1 PSMB5 BBS12 C8orf33 MLLT1 HNRNPF POGLUT1 CIB2 HDHD5 SURF1 TCF19 NPIPA1 RPH3AL NBR1 DHFR ZNF500 C2 LRRC8B ENPP7 GNA11 MGRN1 LIN54 DNAH6 NDUFAF7 NUCB2 ZNF207 VPS13A TRIM47 LMNA C20orf204 TGS1 USP48 ADAMTS6 ZNF514 CDV3 PDC SLC35A1 TMEM185B ABCC9 EXOSC10 ARL4C PKIA NUDT18 EEF1AKMT3 TCP11L2 HLA-DMB ACCS LEKR1 ALDH8A1 CHRNE ZNF584 PLXNC1 USP28 HACE1 PI4KB SGCA SERPINB10 CEBPZ ATG10 FIGNL1 BTN3A1 NOTCH3 RBM43 IRF2 FAM53A NLRP2 LUZP1 PANX1 ZFTRAF1 OSGIN1 CEP19 OR2AG2 NUDT14 F10 C1QTNF6 MYEOV CARD9 ATP13A3 SIPA1 NOAZFP GPATCH1 LCN8 MRPL39 FUT7 PYROXD1 COL15A1 TBL3 MRPL43 DCAF8 CD300LF MBP LENG8 CUTC CCP110 NDUFA2 HLA-G CLVS1 ZNF24 IKZF4 EAF2 DDX23 PI4KA VPS4A ABCC2 NDUFS1 ADORA1 POP5 HNRNPR LYPLAL1 UQCC2 LTN1 ZNF554 ZNF117 TYMS AMH LRWD1 PCMT1 SMAP2 BIK VCAN ZAR1L DDHD1 AGAP4 CPTP GPR63 NFX1 CDC42EP5 ORMDL1 ATP6V1H MYO5A KCNK12 CCSER2 ATP5MK ZMYND19 NTNG1 PPT2 VPS53 SPTLC2 GLIPR1L2 BOLA2 ITGAE NKTR APOBEC3B MRPL35 MEF2A MREG CARM1 PRPSAP2 PTGR3 CD46 HMGN2 PARP15 PITRM1 ZNF212 DDX11 RMND5A STIMATE EPB41L4B NDUFS5 LAMTOR4 DCTN5 ZNF264 IPO11 IVD COCH GPT IGFBP2 RAB11FIP2 C17orf75 HIGD2A SIDT2 RAB2A PRXL2C TRIM56 TADA2A ZNF439 LNP1 SYTL2 CFAP91 POMGNT2 PPIL2 DSTYK MAP1S SPATA45 MIER1 SAMD10 PGAP6 ZSCAN23 KIFC3 VARS2 PDE1C HYAL3 YIF1B DDX18 PRKD1 NT5DC3 CHCHD2 PWP2 COX14 SIGLEC14 WARS2 PGM5 ZNF425 ERCC8 SRD5A1 RDH5 SEC61B GTSE1 SHOX2 TCP1 BCL2L13 GART ATP6V1E1 LAPTM4B ARMC10 RRN3 PHKG1 FARSA KIAA1143 TBC1D2B SLC45A3 CDK10 SLC6A6 ZNF175 FGD6 LCP2 WRN NAA38 COMMD6 COL11A2 HCAR3 ORMDL2 SARDH HACD4 HP1BP3 ZNF586 MAG BLMH AFG2B RAB4B LURAP1 QRSL1 GINM1 URB1 AXIN2 ARHGEF35 KIAA1586 SPDYE1 FIBP DDX46 LIPI FKBP1A SKOR1 USP6 EIF2AK1 SLC33A1 ALG1L2 KLHL29 NPIPA5 PRDX3 TTC12 ALPK1 PSTK TMEM145 MASTL DGKI TMEM141 NUDT3 DUSP14 CACNB3 ICMT SNX16 SDE2 NDUFC1 IFITM1 TMEM80 GOLT1B WWC1 NPHP3 BRMS1 GANAB NDUFA10 TMEM245 NBPF3 AGGF1 PLCE1 POLR2J2 EFR3A ZNF257 NTPCR EDC3 MRPL10 SLK ADRB1 MRPL21 MYO5C C10orf88 HMX3 ACACB FUBP1 NRBP1 LGALS8 ANGEL2 ULK4 WDR18 ITPR1 FAM167A ODAD1 EVI5L B4GALT5 DTWD1 PLA2G4C MRPS9 SRSF6 RPS9 KRT78 EIF2B2 SUPT4H1 CALHM2 CCDC122 NME1-NME2 NUDT22 GPHRB RBSN CYFIP2 RSPH3 MIXL1 SPART CAT ZFAND5 SERPINB9 STRC H2AC19 ALG2 RPUSD3 LGALS9B TSLIG3C DCPS PSAT1 FAM234A PDCL3 SPAG7 N4BP2 C3orf38 SDHA RAP1GAP ZNF79 DYNC2LI1 ANKRD40 TINAG C5orf58 WDR76 TRIT1 MBTPS1 CACNA1E NUDCD3 TMEM170B TAF9 GABRR2 ECHDC2 AASDHPPT DHX32 SCIMP TAF1B RAB31 LAP3 PIGN KIAA1217 ACP2 CHIT1 MAP3K21 PNMA8B BAG3 HERC1 PRPF6 PNPT1 GSDMD BANF1 ALDH7A1 PIGH POGLUT3 CTSB CCDC97 PROCA1 TRIM4 RBBP5 CCDC183 C2orf72 CRYBB2 CRYZ SUMF1 MAN1B1 RPL12 MPP7 RCE1 HIBADH CARD8 MYO15B ZNF559 LMF1 TMCO6 NAA35 ZNF391 NAPG ZNF624 COA4 RNF14 ETAA1 MUC8 ADGRE2 POPDC2 SMIM45 PCYT1A DECR2 AGMAT SSTR3 ZNF138 NGLY1 DAD1 SIX3 UBASH3B VMA22 TNFRSF14 C6orf120 FBXO44 CDHR5 IGSF22 SKIC3 PLTP RNPEP ZGRF1 SSBP2 ZNF43 SMG7 SLC39A5 ALDH3A2 DRICH1 PLEKHG5 FAHD1 PSMD2 TMEM147 RRP8 PCNX1 HSPB9 UTP6 STX3 MAEL PGLYRP4 RPL9 RBM44 PES1 HDDC2 DCAF16 MT1E THAP5 KHDRBS1 ZNF543 SHC4 SCAPER CTNNBL1 FAH ZDHHC11B CAV2 TMEM81 BBS4 POLR2I IGF2R DSC2 ZFP30 GSE1 KATNAL1 SDR39U1 MRPL54 FRMD3 IL6R CCDC126 PTPN7 FBXO41 ATP10B VPS8 CPSF1 TRIM63 TRIM66 RDM1 MICU1 ABCA1 PCCB CCT6B GPATCH2L OGDHL FAR1 BROX PIGU MBLAC1 FAHD2A MDM4 SF3A3 FAAP100 C19orf47 BPTF RNF151 L3MBTL3 FAM3C SLFN5 TRMT112 C4orf33 LIN52 OR52N4 HAGH C6orf163 LRRC39 LCE1E MTFR1 CCNDBP1 PITPNA CSTB CCNYL1 DRAM2 TMEM177 TKT WDR5B LDHD HLA-F PFN4 COQ6 FLVCR1 SKIC2 TSSK6 CABYR MINDY4 JADE2 C4A TAF1C LRRC61 PAQR6 SDCCAG8 ZNF589 CAST S100A11 CNPPD1 LIPT1 LRP2BP MPPE1 LGALS2 HNRNPCL1 BRK1 LIG3 PACSIN2 QDPR CXCL1 ARHGAP23 SYNGR3 CEBPG XPO4 ARV1 SUCLG2 MAN2C1 DDX51 TNN GIMAP4 RMI2 CBR3 MED24 C9orf43 YBEY ARSA EMC1 HLA-DQB1 VN1R1 SP140L RTL10 COA6 CASZ1 UCHL5 CDIP1 APOBEC3D QRICH2 ZNF284 SMUG1 PCMTD1 ZFP57 BORCS7 FXYD7 PGD AP4M1 PARVG NDUFA6 IFIT5 IMPA1 PMS2 DIPK2A PLCB2 MOB1A IGHMBP2 ST7L ZNF668 ZNF253 RHCE GOLGA6L9 BNIP1 PELP1 DNA2 DHX33 C9orf85 ARHGAP25 APOBEC3C S100A13 PTBP2 DPP7 LRIF1 MSC CENPE MAN1A1 DNPH1 CSPG5 NDUFA12 IL12RB2 ERCC6L2 TSC22D1 SSC4D FGD2 STAT4 CEP104 PGAP3 ZNF468 RSPH1 ARMC1 GTF2IRD1 SPATA1 TUBB2A MTRF1L NOP16 HPS1 RAPGEFL1 CCDC137 FPGT IQCE COQ2 IDUA CCR8 CYP1B1 SMTNL1 ARL14EP IQCB1 DRC8 HABP4 ZCCHC2 RPL14 SYCE3 POLRMT TMEM8B STYX S100A9 LDHC ENDOG CDC7 ZNF396 SNRK TRIOBP UGDH KLF10 TPGS1 CFD CENPK PSMC5 LYAR NSUN4 TRIM16 ZNHIT6 SLC9B1 CENPU CXCL16 MRPL28 FOXN2 MANBA KBTBD2 EIF3C TMEM154 RPS23 RABAC1 IPO8 MMP11 DNTT MUL1 CALML6 ECM1 TONSL PIGZ RAD51C NAGPA GNAS CLSTN3 FBRSL1 CLASP2 MON2 PLEKHA1 FTL RHNO1 ADI1 ZNF773 PTGER4 MPI SAAL1 NPRL3 SLC41A3 PPA1 BLTP3A LDAH TMEM273 TAS2R43 KIF2A DNLZ GSPT1 SFRP4 PPP4R4 NMNAT3 EIF2B1 PHC2 HAX1 ACTA2 PLPBP HNRNPA1L3 ATP6V0E1 TTC38 TAS2R5 KIAA1549L MOB3B MTFR1L SRD5A3 SAMD12 TTC27 MBNL1 PER2 DOHH ARPC3 PEX7 SRR TSG101 AMZ1 TMEM127 CTTNBP2NL CSNK2A2 AP3S2 LIAT1 MCCC1 RAB23 TRAPPC9 PALB2 RALB MRPS27 FZD3 EFHB CPT1B CCDC74A TMEM108 SNX7 PIEZO2 C3 PSD4 FBXO22 POC5 OVOL1 VIRMA TGM5 CYP11A1 NAGA TTLL12 BOP1 MRPL51 UBOX5 STRN BHLHE23 SCP2 ETV5 LIMD1 RABL2A RASSF5 PRKAR1B GLTP LMF2 SRSF10 SETD9 YME1L1 TCL1B RAC1 TAS2R31 CCDC154 HDHD2 NUPR2 ULK3 TRAPPC4 CEP192 CIPC C16orf96 CLDN15 CREM TUBGCP4 GSTCD ANGEL1 ZNF155 RPS5 TNRC6B SLC12A7 ATRAID TESK2 MRI1 CRIPT LRRC37A MB21D2 LILRB5 GBP7 PCP2 DSCC1 XKR9 DOCK10 GTF2H2 INSL3 GRIN2A ZNF587B PATJ EDARADD CAMK4 AARSD1 HCAR2 UBE2Z PDLIM4 TTC32 NFKBID METTL2B CAPN10 CAV1 PLPP1 MRPL18 LRRC57 PGGHG TDRD12 EXOC2 ECM2 INTS11 COL8A2 CORO1A RBM17 MICA HMG20B MRM1 SLC31A1 ALDH3A1 CORT SPATC1L ZNF777 CCHCR1 SPAG6 SLC35F2 UQCC1 GGNBP2 ACAD9 PCNT NOMO3 ITPRIPL1 FLYWCH1 F11R DDX42 GKAP1 TRAF5 KIF16B TUFM FAM174C SLC2A9 STIL EXOSC1 TCEA3 EBF4 NBAS ECHS1 TRUB1 DGKH FBXO33 CHI3L2 DCPH1 PMM1 SLC26A6 STMP1 CFAP410 PKHD1L1 ZNF148 ZNF593 IL16 KGD4 NIPAL2 TIMM44 SP110 MX1 ARL17A CCDC134 UPK3BL1 RNF208 SLC27A5 THBS4 CCR3 CKLF AGAP9 ZWILCH DDX59 MRPS25 KHK BRD9 MTPN SLC37A3 ZNHIT3 DHTKD1 HMOX2 DUS3L AIRIM DUSP18 MEI1 MRPS7 NQO2 ZNF749 MIS12 DNAH11 CLDN7 RBMS2 PRDX2 ARRB2 GAB2 PROB1 PRPF4 TUT7 FOXM1 MIX23 ROR1 DAGLB NT5DC2 RPSA DELE1 SLC2A11 H6PD UVSSA TP53I13 LILRB1 CRISPLD1 NSF TOR1AIP1 CCDC15 LHFPL6 SRP54 UGT2B17 ZFYVE19 LATS2 PEX11A COL9A3 MAP4 TRPV1 HLA-DQA2 LSMEM1 PRMT7 HTT APEH ELL ALDH1A3 SNAPC2 SPINT2 SFMBT2 U2AF1L4 SPATA9 SLF2 TRIM31 FANCA SERPINI1 MMD RIBC2 ZNF195 CTSS SPATA31G1 ZNF331 ZNF790 EDEM2 ZNF579 PNO1 NHP2 LILRB2 D2HGDH ARHGEF5 ETHE1 COQ8A GJC1 LEMD2 HLA-DQA1 SERPINB1 UBE2Q1 SNX32 HACD3 PHYH RTCA RRP7A PNPO HARS1 CEP20 BTNL9 AMBP TGOLN2 RNF7 SMPD2 MBTD1 SF3B2 FTCDNL1 ZNF254 SLC14A1 POFUT4 MYOM2 CCDC7 RBM6 GLDC MFSD6 NT5E THNSL2 MBOAT2 GLRX5 MRPL20 FGF11 MTA3 CCDC71 BLK ATPAF2 HIKESHI SPECC1 RFWD3 LCT PIM1 CLDN18 BEGAIN CDA ZNF16 AGTRAP VPS25 NLRP6 TMX1 ARL11 SLC35A4 TMPRSS5 KCTD10 SMIM19 COX11 STOX1 HSBP1L1 NUFIP1 RGPD8 MARVELD2 HLA-DRB1 TC2N RALGAPA1 CCDC18 ACO1 ALDH16A1 BCKDHA PHACTR4 ACTR1A USP36 ICAM5 DHRS1 EMC9 UST TSEN2 TSPAN3 C6orf62 TGM1 CDC16 AKT1S1 TAMM41 FUT4 HSDL2 MRM2 USO1 IGFLR1 BKGD UROS TTLL9 NAAA NAPRT THEM6 GALNT14 CPA4 MICB FAM161B GIT1 CENPC DNAJB4 NOTCH4 C15orf40 ZNF746 HOXB2 MED28 HSPA12B HFE FKRP INVS FOXO3B RAD18 PIGP SMIM20 HDAC10 PPHLN1 TRMT10B SLC2A4 CCDC82 IL4I1 FAM161A PHLDB3 RPL29 ERRFI1 UTP4 TXNDC11 SDHAF4 SMARCAL1 SEC31B PCGF3 EID3 FBXL4 PTS KARS1 TIAM2 EXOC4 NBPF11 CTNNAL1 CASP9 TMEM38B KLHDC3 DMXL2 HIPK3 PRUNE2 ESF1 SAT2 ECH1 TNFRSF10C METAP1D CEP76 SLC5A5 NME4 CST3 ITPA ZNF223 GPR108 AURKA WDR4 C1QTNF4 ZNF317 ANKRD61 EIF4EBP2 BCL10 RALGAPB SLC35H1 PEX5 S100A10 F13A1 NEIL2 SUPT3H CFL2 RAMAC LGMN AMACR DNAJC15 PSTPIP1 BIRC5 MSH2 DCAF4 CEP57 C17orf107 TMEM9B FN3KRP MRPL19 GOLT1A TMEM18 ANKDD1A ABHD15 CCN2 SH3GL1 MSH3 INPP5B ACP6 CDS2 MYO5B MMUT ERAP1 PIDD1 STX4 TRAPPC2L B4GALT6 CNDP2 GCDH TMEM139 NOSTRIN COMT KLRK1 OR2AE1 CYB5R3 PARK7 ASAH2 HSPBAP1 CYBRD1 PDE6G ELP2 CX3CR1 PAK1IP1 SPTBN5 ADCY3 CCDC174 STAMBPL1 KANK2 DSP GCAT HSD17B11 OR52P1 RITA1 TENT4A GSAP PPFIA1 ZNF567 AVEN TYW2 NRM DDX24 TYW1 C7orf25 PICALM MCM9 PDZD8 NUDT12 CHURC1 FRA10AC1 ZNF211 GSTM1 ZHX2 F2RL3 EIF2S1 POLR2J3 GPR3 RNF13 TACR2 MPZL1 DENND11 SHMT1 H3-3A KIAA0825 SPCS3 MLH1 MYO1B HUNK ASPDH SLU7 METTL13 SPAG16 MTHFD1 C1orf115 ING3 FTSJ3 SOCS4 TUBB6 PRR12 DHRS11 CHD3 WRNIP1 AMFR SCRN2 PPP6R2 APIP CCZ1B ACTR5 ATP6V1E2 DGKQ KLHL6 FAM229B DNAJC18 OGFOD1 SNRPB CEP152 NXPE3 CCND1 HIF1A RAB20 TMEM52B CHRAC1 CRAT TMBIM1 SLC36A1 PRR33 MYBL2 PARPBP RSU1 FCHO2 NME6 WASHC2C ERC1 CCDC13 TSPAN4 RBM38 CACNA1A PRR22 DIS3L RAB24 ARL17B HLA-C OR2T34 APBB1IP PPM1N PARP6 ATAD3A NUP88 TECPR1 GNRHR RAC3 OR7D2 KAT8 SLC39A6 CHST3 ZNF324B ARL16 ATP5PO DDX50 NBPF12 ARHGEF19 KLHDC8B EPHX1 TXNDC16 CRCP SUPV3L1 POLI CAPN12 SARS2 TEF MDGA1 TSPAN32 NAE1 LRRC37A2 UBA6 SYCP2L WAC KCNN2 RGS6 PPP1R3B RAD9A TRIM25 ASAH2B RNF4 GCH1 SENP7 USP20 TNFRSF13C KRT16 COPRS CEP41 TMEM250 NNT IER3 ANAPC11 GRHPR POLR1E MIF FYB1 LRRC14 TTC13 ST3GAL4 PIGF PRPF31 PRKACB PPM1H MORN4 PNP SLC1A4 LAMC2 NISCH WDR91 TBX6 CHPT1 PROCR ZNF441 ARL5B ST8SIA5 TSPAN14 ZNF404 SPX PDPK1 GOLGA6L10 TRIM55 ANKS6 UBQLNL NUP42 GEN1 NUF2 RHBDD2 DHX58 PSMB3 TBKBP1 PLXNB2 KCNAB3 ANAPC13 POLDIP2 LPAR3 LRRC1 PLEKHF2 MEFV FBLN5 LRPPRC SIRAL2 SYNE1 PTGR2 DNAJC14 CYP2D6 ITIH4 PRKAB1 SUFU RRP12 SPATA20 LRRIQ3 CKAP2 LMBR1L CDK11A MLKL BAK1 RABEPK AKAP3 CLDN20 ELOVL7 MTO1 HSD17B12 CBX8 SYNGR1 PPIE NADSYN1 CBLN3 TMEM106A GALK2 PRIMPOL GSTK1 ID1 NUGGC ZNF304 ALMS1 DERA CCAR2 SREK1IP1 CHMP4C CALM1 HPS3 EARS2 STRN4 METTL18 TXNRD2 FKBP2 PTPN3 CLHC1 MRPS14 SNUPN HMBS NARF CCT3 PRKD2 LARS1 ZNF684 ZP3 HIGD1A CAPN11 LARS2 AGA TRIM17 NOL6 TOM1L2 RPS26 MGMT TBC1D22A TMEM38A TOX4 S100A1 FAM86B1 LRRN2 LMBRD2 ORMDL3 PALD1 HSPA4 MTHFS FOXRED1 CPSF2 RNGTT OPN3 RPAP1 NUDT2 KRI1 LINS1 SWAP70 ZC3H3 ACTR8 OXCT2 GBP3 SLC9A3 PILRB SLC60A2 HEATR6 ZBTB25 ENTPD5 MTTP HERC6 SMDT1 UTP25 NPLOC4 NCOA4 PIK3C3 PLEC C4B PDE8B SRXN1 YTHDC2 CAPS VSIG10 XAB2 DTX3L TRIP4 B3GALNT2 INTS8 SSR1 ZNF717 EBPL GAA COPZ1 SVIL SMN2 MYRFL COMMD10 TRABD RPL36AL C10orf95 PAK4 KNTC1 ADAM15 HLA-A ZNF25 SPC24 ASB7 POLA2 TSPYL5 GSDMB ZNF585B CCT8 TRPV3 POLR1H DTX4 SERPINB8 DYRK1A ACAD8 DNAJC12 RPIA SEC11C UPK3B ZNF550 PUS7 POU2AF3 ATP13A4 RCSD1 NEXN TULP2 TMBIM4 RASGRP1 EML3 MROH8 NOXRED1 PPIP5K2 KAT6B PML SNAPC1 NMRK1 MRPL52 MLST8 DISP1 ARHGAP11B CLNK RCAN3 LNPK SLC16A9 FBXO38 CFDP1 IFT70A STXBP2 DDX1 PTPRC CUL1 NSA2 ZNF215 P2RX5 TVP23B UBXN2B SPIRE2 TTC39B GSTT1 KLRB1 KANSL2 PPCDC SLC41A1 SLFN12L BOD1L1 JAGN1 SMARCB1 ZNF266 FCRLA IFI27L1 IL12RB1 ICOSLG CFAP58 TAF4B MAPK3 AMIGO1 PDHX DNAJB12 DGAT1 OGFOD2 INO80E WDR6 RBAK METTL27 ZNF493 TRIM6 PSPN PEX6 SP140 SSTR2 NUSAP1 IMMT BBS2 EEF1AKMT2 C1GALT1 PCYOX1L TPM2 CIAO1 C11orf21 PRSS50 NOP56 ABRAXAS1 FFAR1 BFSP2 RUMY4 UGT2B15 HS3ST6 GALC KCTD3 OLFML1 AP3D1 SLC4A2 POMZP3 ZNG1A MPHOSPH6 CGGBP1 YPEL4 NFATC4 DYNC1H1 CLTCL1 CENPQ GRPEL1 B4GALNT3 ADAT1 ZNF343 MRPL33 TIFA WDSUB1 SPNS1 ANXA5 TEN1 GTPBP8 GUF1 KNOP1 ZNF438 PYGB DNAAF8 SS18 STX19 NEMP2 CYP2U1 E2F8 CBR1 ZNF197 RDH13 PRKAG1 RPP14 ADAMTS7 MYCBPAP RMND1 ZNF605 GGCX CPNE1 UGT2B7 GMPR DNAJC19 MEF2C TTC3 PSMG4 B4GALT1 HLA-DQB2 SNX18 OMA1 TIMM10 YWHAZ CCS PPT1 FAM153A MRPL42 RNF157 MFSD6L LRRCC1 MXRA7 FIS1 AMDHD1 GPBAR1 PPP3CC BAG5 ANO3 INO80C CAPG GLYATL1B PLAC8 MUC20 SNX1 NKAIN4 BEST1 MOCOS ANKEF1 MZT2A MEOX1 MICOS13 PRRC1 IFITM3 BMP8B ZNG1B TLE6 PACRGL GALNT4 CCDC163 FARP2 USP46 PARP14 SLC44A5 GTF2H4 NUP85 LSG1 HLA-DRB5 MTRR SELENOM MCM3AP EME1 MAN2B2 CALHM6 TADA1 IMP4 TAGLN PPP1CB ADGRD1 BTN3A2 SLC45A4 EMB ZCCHC4 AK9 EIF1 SLC2A8 AKIP1 ARHGEF7 GM2A DSE ZNF302 IP6K2 DUSP15 EED PDE6D ACOT4 MAP3K2 SLC6A4 ZNF502 COQ5 HELB YY1 MKRN2 CCDC138 TBCD CYREN INPP5E LRRC8C GSTT2 ADCY1 WDR97 METTL26 TCP11L1 BIN1 AP5Z1 CLN3 KRR1 LCE1D EXOSC9 ZFYVE21 TSPO SPRYD4 HSF2 EIF4EBP3 SRGAP2C PPIL3 STIM2 ECHDC1 MRPL47 EIF2B3 LLGL2 P2RX4 ZNF512B AGBL2 TBXA2R CTSH NPHP4 PHLDA3 C2CD5 HOXA5 TAPBPL ZNF230 ENTPD1 HASPIN CD244 SLC18A2 TRIM69 TMEM53 MCOLN2 POLE CYTH1 ERAP2 SCARF2 XRN1 TMED5 RPL8 WBP2NL AANAT SPATS2L MEAF6 EOMES POFUT3 NTAQ1 NMI S100A2 TIMM10B PLEKHH1 POU5F1 ZNF561 GFOD2 ZNF713 ZNF565 GGA2 PITPNM3 DNAI4 MTG1 LZIC SPRTN HYAL4 RNF5 KCNJ15 PEX13 TTLL5 POLM CIAO3 VASH1 CHD1L ZNF214 RFC2 IMPDH1 ZDBF2 SMIM18 CDKN1B FASTKD4 PYURF GUCA1B PPP1R13B CCDC17 NUP107 AMPH GNA12 SMU1 FAM228B SPACDR FAM120B ZC2HC1A CYP4V2 HROB PSMA4 IL11RA VPS16 HEXD ZFP28 TMEM41B INPP1 CHKB ITPKC HEMK1 PNMA8A ITPR3 MTBP CORO2A C1orf216 HSPG2 TPGS2 REEP6 ZMYM4 CRACR2B SERPINA11 SMIM15 SHQ1 PCSK6 SLC29A4 PIMREG KANSL1 ZNF429 DGLUCY NDUFAF5 ZNF234 SFXN1 ACOT1 ZNF83 HLCS APH1B TPK1 ZBTB40 FAM216A TNNI3K GTPBP10 LRIT3 RBMS3 RCCD1 PPP4C LILRA3 RHD SRSF12 FGFR1 IFT38 DCXR C1D ARHGEF40 CDC42SE2 CSNK2A3 NAT14 CEP78 DGKE GCSH ZNF879 TSGA10 MRPS21 SCO2 SGSH SPSB2 GCC1 MXRA8 LRFN1 STK33 PPP1R3D CMTM1 NDUFAF1 CD151 BLOC1S2 ZNF763 GTPBP3 MCM4 ARPP19 SREK1 GSDME LACC1 MEST IFT88 RABL2B NEO1 H2BC12 RFTN1 FBXO43 TOP3A STAG3 SCOC FAM20B ICA1 KDELR2 ENTR1 XRCC3 SELENOT FLCN COA1 TMEM200A NDUFV3 RPA3 VPS28 DEPDC1B DNAJC25 ZNF622 ITGB8 FGFRL1 DSTN DNASE1L3 ROCK2
Column: Table_3.XLSX-Cells_EBV-transformed-gene_name
Caption: level (PMetaXcan < 1.84 × 10–6) determined by 27314 genes in 10 relevant tissues (**Supplementary Data 3**)  Click here for additional data file

Genes (1477): BHMT2 WDR97 NDUFS5 DRC4 CASP8 ZNF215 HSPD1 ELAVL2 SLFN12 EDEM3 PTGR2 TSKS ZC3H3 CHURC1 MATN1 RPS26 HCAR2 CLDN15 AP3M1 RSPO4 SPG21 MPHOSPH6 A4GNT CEP41 STOML1 FKRP FCRL3 ITPA PRPF4 BNIP1 ACTR1B FIS1 LYRM2 ERMP1 COL3A1 ODAD1 NT5DC1 SMTN LCE1C PSORS1C2 ALB TIPIN CFAP68 YBX2 ZNF682 MCEMP1 TRIM63 ZNF554 BAD SPMIP8 STX2 EFCAB13 MICA DDX11 ATRAID TMEM258 TRAT1 LRRC26 SRR DRICH1 SPAG7 POLI HS3ST6 PLK5 AP3S2 FBXO27 NFIB HSPA1L MAPK12 ERCC8 ZNF304 ARMS2 TRAPPC4 MRPL2 FCN2 PRELID3A BIN3 TSGA10 WWC2 KCTD7 ARL16 PACRG SLC9A3 BAK1 GRK4 HORMAD1 LRRK1 HLCS HDAC10 ATP6V1G2 NXT1 SULT1A2 NRCAM SDR16C5 FAM91A1 CLCN7 ZNF425 EIF2B2 GPR180 HPS4 CLDN4 CEP120 FOSL1 DIS3L DOP1A MED21 MRPL54 BIRC7 CCDC13 LDB3 C1orf50 CABCOCO1 TNFRSF10A FLG SFXN4 DAGLB KLHL35 NAAA DNAH3 MTMR12 PLEKHO1 IZUMO1 ENTPD6 OTUB2 TNNI1 APOC3 FGFRL1 PCGF3 LYSMD1 MRE11 ZKSCAN3 FIZ1 SIRT4 DYNLT5 BRWD1 GPX7 MAP3K10 ZNF717 MTA3 PLVAP FANCA TTLL12 BPI MYH7B MZT2A ANKRD36 VPS39 ZNF600 NDUFB2 ANKRD24 KIF13A BSCL2 SERPIND1 TPK1 DRD1 TTC14 PRSS36 NUTM2B SLC2A5 RAD51D MGRN1 AGBL2 CPE LCN8 RPAP1 BBS2 LRRC37A SLC25A41 CDKN2A NSUN6 ATL1 ADAM32 AMH A3GALT2 TMEM209 CRACR2A IQCB1 SLC5A11 SCAPER LYRM9 TBC1D26 TUFM PRMT7 NIPSNAP3A BDH2 IDH2 CREG1 TRIM38 MPP2 REL MTBP SLC37A4 PRORP MASTL DUSP11 PAM16 NPIPA1 GDAP1 CLEC4M CYRIB CFAP184 EMP3 BMPR1A SEC22A ABCC10 PPP2R5D TSPAN15 GPR17 BKGD TMEM223 TREX1 LEMD2 SLC61A1 PTGIR TSSK6 ZNF208 FRAT2 DKKL1 TRAP1 TAC3 C3orf80 SACK1D HELB SAMD14 TWSG1 CD40 RPL5 SOHLH2 MERTK CCDC183 CAPN9 PLEK2 DNAJC15 CCT8 CAPN12 NSA2 CLEC12A ADRA1D SMN2 ANXA8L1 C1QL3 NGEF DDX25 KDR FAM241A HIBADH MAN1B1 RARS1 DYRK4 EIF2S3B LINGO3 SIRAL2 XCR1 CAD HSD17B12 PXMP4 LCE3D PRRG2 DCTN2 KCNS3 C17orf100 CD247 CDC26 TMEM52 NSUN2 ZFP62 FOCAD MYH3 EFHB ARHGEF35 ATF1 APCDD1 ALG11 ZNF678 SLC35E1 DENND11 TTC32 AGAP4 YPEL3 PPFIA1 RPSA PSEN2 PHRF1 SLC5A2 SIM2 RWDD3 C15orf40 PLOD2 MICB POLR3G MRPL41 COLEC11 MICAL2 SNX16 PEX6 PPIL2 NFXL1 FN3KRP SHISA5 TIMM10 FRMD4A TBCE IK DSG4 ZNF143 RNF123 SHC2 REC8 PSG4 ALS2 RPP25L CFAP73 CCDC125 ADAM22 CATSPERB DROSHA CFAP410 XKR9 DNPH1 STRBP PRKD3 POGLUT1 GSTT1 FAM110B ALDH8A1 SMIM24 CDRT4 PLPP5 CD200 ZNF628 CEP89 HOMER1 LYSMD4 MED24 FXYD5 ASAP3 FTCDNL1 PNRC2 USP39 POLR1D EHBP1 PAFAH1B1 POU5F1 CHRNE SELENOW CHRM4 ZFP1 STON1-GTF2A1L ZNF737 KLF9 TOX2 TBC1D22A ANKMY1 MCM3AP SYCE1L NPIPA5 RNASEH2C KIAA0753 YEATS4 POFUT3 TAF1B LDHC TSNARE1 FUBP3 GABARAP MROH2A DAGLA FOXK2 ESS2 PCDH18 ANKRD50 TKFC PRMT6 ADH5 BICD1 PIGZ PCM1 TLE6 ADAT1 CAPZA2 PLA2G4C OPRL1 EXOC2 CACNA1A ENSA DNA2 ZNF519 PTBP2 TRIM33 MYLK4 C6orf62 GABPB1 PCNX1 MS4A14 XCL1 PM20D1 ZNF772 ACOT8 GOLGA6L4 SLC5A9 NOXA1 ABCD3 CCDC57 RPS19BP1 SFTPA1 C11orf91 RWDD2B ITGB3BP ZNF257 SLC41A3 CENPP ESPL1 ZNF568 CDK3 ZNF100 KCNK5 TMEM200A PIGU ZNF426 MRI1 METTL18 CIMIP2A PIWIL2 STMND1 SULT1C2 SLC25A13 PMM1 GSTT2B ZNF174 RCVRN CALHM6 ZSWIM7 ATG4B MKS1 CPN2 STYXL1 SLC44A5 INTS12 SLC45A1 WDR6 NAA20 SPSB2 AKAP11 TAF1C GAA MON1A ERGIC2 GALNT14 RIT1 ZNF575 GRTP1 CRIPTO ULK2 KLRC2 KLHDC4 ERMARD RGPD8 WT1 LRRC27 PPP2R2D CBY1 TTLL9 NUDT12 TYRO3 GALR2 ZNF334 RPA3 CAND1 KANSL2 SPG7 LDAH MBP BTBD16 NRP2 GALNTL6 STK17A GTF2IRD2B HOXA3 AMT RFC4 CBX8 TATDN3 C19orf44 TTC24 C2CD4C UPK1A TPGS2 COA3 CD151 GUCA1A PPARA DHX15 GSTZ1 RP1L1 MRPL22 PYGL PFDN1 LRP8 MRGPRX3 U2AF1L4 AJAP1 ARPC2 FLYWCH1 C1orf159 NOTCH3 CEP72 PILRB TMEM9 GFM1 PIGR BARX1 RHBDF2 ANO1 ZNHIT3 FBXL16 TBC1D15 TMEM231 ITPRIPL1 POU5F1B SAMD9L PPP1R13L GLB1L3 PSMD9 ZNF391 CYP2A7 SUB1 BTN2A2 SMAP2 PEX5 WDR36 PLCXD2 TMEM80 GOLGA8M PSMD8 NPRL3 UFC1 MST1 SURF1 ANGPTL7 CCDC66 RUNDC3B RGS19 PUS10 ZFAND2A L3HYPDH DNMT3A FIGNL1 NUP85 HLA-DQB1 YBEY CTSW HMOX2 DCAF4 EXOG LMTK2 C6orf163 ZNF285 TDRD9 RPP25 RAB34 PSMG2 CEP85 WRAP73 ATG10 SH2D4A CRBN NPBWR1 ENTREP2 BEGAIN WDR77 SIRT3 THAP6 IGHMBP2 RPA2 MAPK4 ZBTB12 METTL2B HLA-DQB2 HOXB2 GPR21 RAE1 QDPR SLC5A4 CIAO3 CCDC82 AGR2 NTAQ1 CDC16 TPSD1 DDI2 MINDY4 HEATR3 CYP4F2 EEF1AKMT3 ATP5MC2 NDUFA3 MORN4 NFRKB ASAH2B TOR1B ECD ZNF525 MPLKIP TM4SF18 UVSSA CFAP57 NCKIPSD RRP15 LSG1 CD163 FAM47E MINDY1 ADD3 CPT1A KRTAP5-9 GSTM1 FLOT1 S100A5 ZCCHC24 AGAP6 TSPO EML4 NUDCD3 GPR153 KRABD5 NDUFA11 ZNF30 COX8C GTF2A1L ASNSD1 NUDT13 GIMAP4 GNA12 C19orf33 HSD17B14 MAEA GPR179 KIF25 AGAP9 MRPS7 SLC26A11 GFRA1 TTC12 ZNF138 MT4 GSTM5 PNMA8A ZNF202 L1TD1 DLG5 SPATA20 CNGA3 MROH7 ZNF232 RNASEL GRM2 DCTN5 TRIB1 ANXA1 KLRG2 ZNF713 COXFA4L2 KLRC4 DDX56 MX1 TMEM201 SMIM12 SIKE1 ZFP57 UBL3 BCAS4 PAQR7 ANO7 ANKRD36B MYL6B FADS3 CEP70 TGM7 TSPEAR TTC38 PRPH2 CDK11A RPL36AL SRP68 CABLES2 CNGA1 HLA-DOB ARRB2 WDR5B KLHL36 TOMM34 DRC10 APOBEC3G SLFN5 TMEM150C TADA2A IFI27L2 IFT74 SLC26A4 RCOR2 PTPRM EIF3C ANO5 OSGEP CAMLG SFI1 FTSJ3 MPHOSPH8 AQP7 AQP3 ZNF746 PPP1R15A P2RX2 THNSL2 GANAB MTERF4 NUP54 SRPRB DNASE1L2 EMC4 WDR73 DPH1 HMBS LARS1 CPXM2 FA2H ATP7B SHC1 SIRPA LCOR DGKQ ATP6V0A2 THAP5 TAC4 DACH1 CAPG WASHC3 COA7 ZNF528 WDR27 EIF2A SH3BGR KIAA0930 IQGAP1 ZNF880 LRRC23 SLC39A13 TDRD6 WDSUB1 UBASH3B CTNS ZNF536 ZNF660 COPG2 XCL2 GSE1 PTPRCAP FAM124B DIPK1B PKDREJ ZBTB1 GAS7 LTBR SKIC2 ZNF34 BTBD1 ZNF454 LRCOL1 FBLL1 DNAAF8 IFT38 GNMT MCC KRT20 PTP4A3 UBE3D MLST8 MUC20 RPS9 WDR25 COQ5 LCMT1 PAPOLA CYP4V2 MGST1 GCDH SLC25A27 OR2A7 PAFAH2 NOVA2 ZSCAN23 ASCL5 CHKA ANAPC13 TBC1D10B SMDT1 SAXO2 MAPDA MSANTD4 ZNF763 PPM1E ZC3H11A USP36 RPS27L AGO1 PRR4 PGPEP1 ZNF320 MTHFS MGST2 GRID2IP ERCC5 KCNMB2 DHODH SLC8A3 TRIM73 THOC5 STPG3 RTP4 SNX32 FAM20B NAT2 CRYGS PYURF WDR18 CPNE1 WDR81 MXRA7 MAFA NTNG1 PLEKHA8 ZFPL1 CCDC116 ZNF85 CTAGE8 NMT1 TRPV2 MIF PPIL3 MYOM1 TGM2 PAQR5 E2F6 HAT1 FAHD1 GET1 PCDHB11 PCDHGA7 C10orf88 POM121C NECAB1 JMJD7 ADGRV1 ATP5MJ FGFBP1 CPLX1 PPP1R14A RPL9 ZSCAN21 CPED1 UCHL5 TRMT112 VPS53 KRR1 SNX19 VTA1 PCNP TP53INP2 YWHAZ TOP6BL CHIC2 FAM86B2 NRDC BIK EID2B CCDC170 DCBLD1 TMX1 SLC6A12 BRI3 CENPQ XAB2 ATP13A3 VPS8 STRAP KIF12 TRIM37 DDX59 ATRIP SPAG17 RBM6 HFE UBE2F TF HAUS4 ERV3-1 GRHPR GABRR2 GTF3C1 WARS2 GOLGA8N BORCS7 RFT1 DGCR6L IVD TFF1 TRAPPC5 FAM228A PIGN TELO2 IKBIP SIGLEC5 PTPN5 DPY19L2 NEB PHIP DBF4B HECTD3 LIAT1 HLA-DQA2 SPAAR TRIP11 TMEM230 ARSA ZNF160 PPIE ACTC1 POLR1A VEGFB FBXO7 XPNPEP3 GSDMD XRRA1 DRC9 HYAL3 RPRML ZNF155 ZHX3 MATN2 PARD3B LGALS9B CCDC7 DNLZ POMZP3 KLK12 COQ10A TPBG RAB5IF FOXRED1 POLK PEX11G POLM GNA15 SAR1A ATP23 GLDN GTPBP10 SP1 MTRF1L PACSIN3 TAS2R43 SHPK RGS7BP EML3 HEPHL1 LRRC56 HHIP HLA-DRB5 CDC42EP4 STK11IP ERCC6L2 CRHR2 CCZ1 SLC26A6 UPF3A RGS16 NPLOC4 CWC25 IFIT5 WFIKKN1 PSORS1C1 ZNF181 MIPEP ZNF738 RAD51C FOLH1 CLDN10 ANKRD7 ARFIP1 GLIPR1L2 CRLF1 PITPNB ZNF177 STC1 ADA2 SACK1F ADHFE1 NHLH1 ZNF436 INO80E ZNF670 PCDHB16 PROCA1 CD55 EGFR SRGAP2C GBP3 TTC36 RAMP2 GOLM1 POLR2J2 ASGR2 DEPP1 EFHD1 LGALS7B PRODH CHAF1A NDUFA10 CCZ1B ATMIN IFITM5 RMI2 INF2 BTF3L4 BTN3A2 EPN2 CYP4F11 ZCCHC4 ZNF266 ANAPC4 APTX WBP4 DMXL2 TYW1 SIRPB1 SH3YL1 FOXK1 GDPGP1 ACOT1 SNAP91 RAD51AP2 SLC30A4 GSTT2 CHST8 PCP2 NUCKS1 ZNF90 RNF8 CD320 DYNLT4 HLA-E WFDC3 AGA CASP7 ACR NUP42 ANKRA2 LRWD1 ANKRD27 LINS1 KPTN TMTC1 RMND5B DYNC2I1 DHPS SERHL2 TRIM66 RNF166 ERP27 CREB3L4 RUFY1 LMBR1L CPSF1 QRSL1 NAA25 S1PR5 TEKTIP1 HIPK4 PILRA OR2A1 CNIH4 LONP1 RPL10A PTPRF DHX16 LGALS7 COX6B1 DGAT2 ATN1 MRPL21 ARHGEF7 NELFCD PCDH10 PPWD1 MYOCD TNIK ACCS DRC12 POLE2 UQCRB MASP1 FDFT1 CALHM3 ZMYND12 ART5 SUPT4H1 SMARCAD1 AKT1S1 CDCA3 TRIM4 CGB8 CCDC40 TEAD2 AP5S1 UBTD1 KARS1 XYLB SIGLEC16 TMEM161A HBQ1 CCHCR1 CEP192 CEMIP2 UBA6 VSTM2L LRRC37A2 MYO3B ZNF23 C9orf72 DPYSL4 ATP6V1B2 ALDH5A1 BTN3A1 MCM10 MVB12A UPK3B BLTP3A GPRC5C KAT8 RBM15 SIGLEC12 MRPL9 IFRD1 LBX2 SWAP70 CDK10 CNPY2 CELF4 PIGP LRRC25 WAPL LONP2 MYOM2 SSH1 SPSB1 AP3M2 OGFOD3 MAN2C1 MAPRE1 ITK ADI1 TAF6 ZNF584 SPATA1 TOGARAM2 ZNF609 D2HGDH NBPF3 SYNRG PIP5K1B HLA-G PGGHG CTDNEP1 NUPR2 ATXN7L2 CALD1 ZNHIT1 ACSS2 PDXK TMEM220 JAK3 ORMDL1 TOMM7 DEFB124 INTS1 EEF1AKMT2 UPF2 ZNF71 CYB561D2 EXOSC6 ADGRG5 TBKBP1 DISP2 TDRD10 ACRBP JUND CD1C A4GALT PRPSAP2 DHRS1 NTPCR ANTXRL C1GALT1 NAPG PCDHGA11 NRM C2 SLC25A39 CCDC32 CDRT15 YES1 MRPS21 FAP KCNK17 SLC35F3 COQ9 NOS2 MTG1 TMEM50B SMTNL1 EPHX2 HEATR4 CISH GXYLT2 CHKB ING4 GSDMC CCL15 CENPU THNSL1 ACAD8 SEC31B UTS2 ODF2L NQO2 MAP2K5 TBCD SCO1 COL14A1 RSU1 DOP1B NME1-NME2 NAPRT GYPE ZNF534 DHX36 LIMD1 OGFR GARIN5A KRT7 SV2A MUTYH ZXDC C4A RRN3 SEMA7A RMDN3 RPS20 ZNF559 ZNF429 TMEM132A NPHP3 RNPS1 PCDHB10 MGST3 TRMT10B DUSP8 MDGA1 PCBP3 PLA2G12A ZMAT2 CSGALNACT1 ATP9A VARS2 AKAP3 TRPC6 ZNF593 SPC25 SNX27 DRC2 KLKB1 CRYGN CCDC163 DNAAF5 INTS8 PHOSPHO2 SNX6 ZNF493 SMIM19 SYPL1 C9orf40 PLA2G4D RBL2 ROR1 LY75 EIF5A SAP30L ATP6V1E2 RHD MCF2L SGCA RAP1GAP2 TAPBPL LGALS2 CYP2D6 LEPROTL1 CRMP1 SLC25A34 C1orf174 TMCO4 MCM8 NBPF12 DDX31 MSH2 SLC26A1 NIPSNAP1 HACD4 CBLN3 SLC68A1 DRAM2 TAMM41 PLCB2 CDH6 KNSTRN C12orf60 RALY ACKR3 VAC14 CTSS ST8SIA5 CLIC5 STAT3 MYCBPAP SMARCE1 ZNF223 TRIM69 MBLAC1 PGLYRP4 LIPT1 PDPK1 NPC1 CLEC12B CRADD ZNF112 PEX26 SLC29A2 CPVL SLC27A1 CDCA7L ZNF514 LATS1 KNOP1 PCYOX1L AMDHD1 HLA-C SLAMF8 SLC35B2 ADARB2 CSDE1 CDC7 PRND SLAMF1 MMUT ASTN2 LONRF1 SETD9 PSMG1 DNAH7 CRELD1 FSIP2 THEM4 TAS2R14 SIAH1 TUT4 LRIT2 ZFPM1 IQUB PGAM1 ZNF502 NAGK FLCN ZNF624 PPP6C TBC1D7 TST CSGALNACT2 EID3 OCIAD1 CYP20A1 NUTM2A SPATC1L DNPEP NPIPB3 H4C2 USP45 ZNF598 SELENOM ASAP1 ITIH4 FAM227A LZTS2 SNAP29 CCDC181 CEP63 ERAP2 SYT8 LETM2 SRA1 CWF19L1 STMP1 SLC37A3 TINCR NADSYN1 USP3 ZNF589 SLC7A9 NUDT2 ZNF708 CDCP2 USP6 LGALS8 SLC25A4 CPT1B WFDC1 DNAJA3 CPLANE2 PRKCB TTLL4 RPL12 NUDT9 SCIMP GNG10 ZNF605 ACP6 RNASEH2B TNNI3K BCL2L13 DOCK8 SCARA5 AS3MT STX1B CLDN16 NME7 CEP57 CLHC1 CNRIP1 MANBAL APIP SMC2 RAB11FIP1 NAA60 FSTL4 GSTM3 NOTCH4 TAS2R4 DHX58 CAMSAP2 VAMP1 TYW3 SLC35D1 GFOD2 MCOLN2 RPS23 NCR3LG1 FDX2 ARL17A SPTBN5 ZNF749 AHI1 PTPRK SCRN2 CRYBB3 H3-3A IMP4 ZNF132 LILRA3 ARL14EP
Column: Table_3.XLSX-Vagina-gene_name
Caption: level (PMetaXcan < 1.84 × 10–6) determined by 27314 genes in 10 relevant tissues (**Supplementary Data 3**)  Click here for additional data file

Genes (47): ARNT ADAD1 IL18R1 LINGO4 IRAG1 TSLP BACH2 LPP TLR10 WDR36 DPP4 S100A2 HSPA4 EMSY ZBTB46 STAT6 IL2RA IL33R LCE3D RPS26 ITPR3 PSMD4 IL1R1 PRKCQ TLR6 RORC RTEL1 IL33 IL13 GSDMB FLG KIF3A IL18RAP IL7R TLR1 CLEC16A BLTP1 TMEM232 SUOX SMAD3 RAD50 ORMDL3 IKZF3 IL21R CD247 KPRP SLC25A46
Column: Table_9.XLSX-80_string_interactions-node1
Caption: using STRING tool. There are in total 168 pairs of interaction in PPI network (**Supplementary Data 9**)  Click here for additional data file

Genes (45): BACH2 IL33 ERBB3 BLTP1 ZGPAT HSPA4 LCE3D IL1R1 IKZF4 TMEM232 ADAD1 ORMDL3 SLC25A46 S100A1 AHI1 RTEL1 GSDMB IKZF3 TSLP RPS26 SLC22A4 FLG S100A2 IL13 IL18R1 ITPR3 SMAD3 IL18RAP RORC GSDMA IL33R STAT6 IL7R TLR10 IL2RA PGLYRP4 CAMK4 IL21R PRKCQ TLR1 SLC22A5 SPRR2D CD247 CLEC16A IL2
Column: Table_9.XLSX-80_string_interactions-node2
Caption: using STRING tool. There are in total 168 pairs of interaction in PPI network (**Supplementary Data 9**)  Click here for additional data file

Genes (281): TSBP1 IER3 HSPA1B CRTAP CADM3 MPIG6B IL13 THEMIS HLA-DQA1 SMAD3 NDUFS2 BTNL2 LY6G5C RNF5 FEN1 UNC13D TRIM31 TEF ABHD16A IL18RAP HEXIM1 IRF1 TSPAN8 C6orf47 NELFE NRROS EEFSEC SCUBE3 IL6 HLA-F MICA APOM ZKSCAN3 STAT5A ZC3H12D POU2F1 ITPR3 ITGB8 PPP1R18 SET DMWD ZBTB12 VPS52 TASOR H2BC17 AGPAT1 MAP3K14 GNL1 GPANK1 SLC25A46 TMPPE RUVBL1 HLA-B KIF3A TBL1XR1 NOTCH4 SLC9A4 D2HGDH IL2 GSDMA LRP1 COLEC10 MUCL3 POLR3H ATF6B CDC42SE2 HSPA1L BTN3A2 ATP6V1G2 HLA-G PLXNC1 HDAC7 H3C2 ZNF652 H2BC15 MED1 MEI1 BRD10 PRR5L SPATA32 DDX39B ZKSCAN8 HLA-DOB ZC3H7B FADS1 TRIM15 FAM117B HSPA1A PRKCQ BACH2 HLA-DQA2 CCHCR1 MED24 PBX2 PRRT1 PSMB9 TRIM26 TSLP ADAM19 CHP1 PIEZO1 P4HA2 ADORA3 C2 ZSCAN31 GPSM3 VARS1 OR2B2 ERMP1 GSDMB MICB IQCH RORA FADS2 ADAMTSL3 CD247 PGBD1 CDK2 USP3 FAM114A1 MYO1A CSNK2B WNT11 POLI SDR9C7 PLCD3 UBAC2 THRA IL2RA DOCK3 H2BC9 ING5 ZKSCAN4 CYP21A2 PDLIM4 HOXB3 EGFL8 CLIC1 PHF19 NSMCE1 TAP1 RERE TMEM258 H2BC5 IKZF3 NUSAP1 MSH5 CAMK4 IGFBP4 EXD1 HLA-DPA1 PITPNM2 LRRC3C AAGAB ERBB3 JAZF1 GATA3 RAD50 ZBTB46 SLC17A1 RORC TLR10 HLA-E OR12D3 NR1D1 TNFRSF8 C6orf15 IL5 RIC1 GJA1 ZSCAN12 RDH16 IRAG1 C6orf136 IL18R1 DXO DEXI ZSCAN26 CDK12 CFAP68 TNFAIP8 FBXL20 TCF19 LY6G5B BRD2 TNXB PLCL1 SKIC2 ETS1 CFB TIMP2 LPP RIN3 NDFIP1 DDR1 PPT2 PSORS1C2 TAP2 PRRC2A MYRF TNF AGER STARD3 ZGPAT SPSB1 TLR6 ITPK1 TRIM39-RPP21 IL36R MSL1 STAT6 IL33 NFKBIL1 HLA-DRB1 RARA BLTP1 BAG6 EMSY ADAD1 PEX14 STAT5B CDSN LY6G6C AIF1 IL1R1 TLR1 VWA7 IL33R MRPL9 IL4R GLB1 HLA-DRA DPP4 MCCD1 GLDC SCAND3 PSORS1C1 SLC9A2 H4C13 MUC22 BTN2A1 EHMT2 GNGT2 CYFIP2 HLA-DQB1 WHR1 PGAP3 IKZF4 IL21R TMEM232 TUBB THAP4 WDR36 LTA TRIM39 UHRF2 ZNRD2 LRRC32 BCL6 PSMB8 DDX6 KIF11 SIK2 RAB5B PSMD3 CLEC16A NCR3 SUSD5 POU5F1 SLC22A4 IL2RB TRIM10 SLC44A4 AFF4 AHI1 COG6 RAD51B MUC21 GAL3ST2 ERBB2 SLC22A5
Column: Table_2.XLSX-MAGMA_asthma_result-MAGMA_gene_based_analysis_result_of_asthma
Caption: < 2.57 × 10–6 were identified after Bonferroni correction of the total 19427 genes (**Supplementary Data 2**)  Click here for additional data file

Genes (78): BAG6 EYA2 BACH2 TAPBP EHMT2 NELFE PRRC2A PPT2 HLA-DQB1 NOTCH4 FKBPL IL2 CFB ATF6B CAMK4 AGER SLC25A46 TNXB EMSY HLA-DOA SCML4 HLA-DRA IQGAP1 SAPCD1 PSORS1C2 CD247 IL33R ADAD1 TLR1 SKIC2 TMEM232 ZBTB38 C2 MPIG6B HLA-DMB PLCL1 ERBB3 STAT6 TSBP1 IKZF4 TAP2 C6orf47 IL7R WHR1 SMAD3 IKZF3 D2HGDH SLC9A2 SLC9A4 HSPA1L LPP MICA ICAM1 BTNL2 IL33 DXO ZBTB12 GSDMB UGT3A1 HLA-C RFTN2 LSM2 IL1R1 HLA-DQA2 BLTP1 WDR36 CLEC16A TSLP IL18R1 HLA-DPA1 AGPAT1 FAM114A1 TLR10 MUC22 TLR6 MUC21 IL18RAP EGFL8
Column: Table_2.XLSX-MAGMA_hayfever_result-MAGMA_gene_based_analysis_result_of_hay_fever
Caption: < 2.57 × 10–6 were identified after Bonferroni correction of the total 19427 genes (**Supplementary Data 2**)  Click here for additional data file

Genes (56): SLC9A4 RTEL1 MRPL9 AIF1 AGPAT1 TNF PBX2 SNX27 SLC22A5 IL7R EMSY AGER PRUNE1 TSBP1 PIP5K1A IL18RAP TNFRSF6B C2 CCHCR1 CD200R1 ZGPAT PPT2 KIF3A LCE1C TNXB FKBPL EGFL8 RORC RNF5 NELFE ATF6B PRR5L GPSM3 IL6R SLC2A4RG ARFRP1 FLG EHMT2 RAD50 PRRT1 SPRR1B LTB CRCT1 IL2RA TCHH RIIAD1 SKIC2 CLEC16A TCF19 HRNR TAP2 PRORP ZBTB46 IL13 SLC22A4 NOTCH4
Column: Table_2.XLSX-MAGMA_eczema_result-MAGMA_gene_based_analysis_result_of_eczema
Caption: < 2.57 × 10–6 were identified after Bonferroni correction of the total 19427 genes (**Supplementary Data 2**)  Click here for additional data file

Genes (60): TAP1 TMCC1 TSBP1 SLC44A4 MTFMT RNF5 TARS2 RAB27B MSH5 C4B KIF3A CGN IRAG1 MFHAS1 VPS54 SYNRG ADAM10 IL21R VWA7 DOCK3 BAG6 PRRG2 BTNL2 MUC22 CCDC60 UVRAG PRKCQ DPP4 PLCL1 KAT5 MAP4K4 ADCY5 RETREG3 TNXB UBAP1L TP63 PRUNE1 SHANK1 ZNF385A RAG1 NKAIN4 FARP2 GLDC CAMK4 DDAH2 ZKSCAN3 AHI1 KCNMB2 IL1R2 SYT7 EFCAB3 PSORS1C1 ACACA PSORS1C2 UBD MICB NDFIP1 HSPA1B HLA-DMB RPRD2
Column: Table_1.XLSX-metaCCA_genes_significant-metaCCA_gene_based_analysis_results
Caption: from 0.0077 to 0.0302. The results for the metaCCA gene-based test are shown in **Supplementary Data 1**  Click here for additional data file

Paper: PMC7176997 (part 2 of 3)
